Paper: PMC6369179
Source: Rummagene, which extracts columns of genes from supplementary tables. Genes are given as human symbols even where the study used another organism, and not in the table's order.

Column: Data_Sheet_1.csv--Hub_gene
Caption: module relevance in the blue module were selected as candidate hub genes for STS (**Supplementary Data Sheet S1**)  Hub genes of blue module  Click here for additional data file
Genes (20): ASPM, BUB1B, CCNB1, CCNB2, CDC20, CDKN3, CENPF, DLGAP5, GINS1, KIF20A, KIF2C, KIF4A, MELK, PCLAF, PRC1, PTTG1, RACGAP1, RRM2, TOP2A, TPX2
